Paper: PMC10592692
Source: Rummagene, which extracts columns of genes from supplementary tables. Genes are given as human symbols even where the study used another organism, and not in the table's order.

Column: nihpp-2023.10.08.561375v1.nxml--Gene_Name
Caption: FDR. When only unique peptides are quantified, 29 non-canonical isoforms show significant chamber-biased expression (**Table 1**)  List of proteins with two or more (canonical or alternative) isoforms quantified with unique peptidesADD3ATP2A2CBFBDGKZFBLN1FBLN2FHL1HSPB7IDH3BLRRFIP1MRPS22MYBPC3NDUFV3NSFL1CPDLIM3PDLIM5PFKFB2PFN2PLECPNKDSLC25A3SORBS2SRLSTRN3SYNPOTNS1TPM1TTN
Genes (28): MRPS22 DGKZ PFKFB2 NDUFV3 LRRFIP1 IDH3B TPM1 PFN2 PDLIM5 TNS1 SORBS2 STRN3 ATP2A2 SRL NSFL1C TTN FBLN1 CBFB FHL1 PDLIM3 MYBPC3 ADD3 PNKD PLEC HSPB7 SLC25A3 SYNPO FBLN2

Column: media-3.txt--gn
Caption: atrial and ventricle samples (PXD006675 Doll et al.; LA, RA, LV, n=3 male hearts) (**Supplemental Table S3**)
Genes (37): SORBS1 CAPZB SORBS2 DNAJB6 SRL PDLIM5 PDHX ACOT9 MXRA7 PALLD TNS1 PDLIM3 MYBPC3 LMO7 MYOM1 SPTAN1 SPTB CARD19 OBSCN ECE1 EPB41L2 HSPB7 MTHFR FBLN1 IMMT MAP4 TTN RTN4 MAP3K20 ACTN4 DPYSL3 YBX3 LDB3 DGKZ CD55 PKM ANK2

Column: media-4.txt--Gene
Caption: Probability ≤ 0.01 in Comet/Percolator (Figure 4A). This shortlisted 216 high-confidence non-canonical protein isoforms (**Supplemental Table S4**)
Genes (124): ADD3 VDAC3 PPP2R5C PSMD4 COL6A2 PFKFB2 PPP1R12B ARHGEF11 GYG1 NEBL CBFB DPYSL3 ANK3 IKBIP TPM1 MYO6 SLK VCAN TTN IRF2BP2 PKM LMNA NHERF2 PRKG1 STRN3 PDLIM3 FHOD3 TPM4 SRRM1 GNAS GLS ABI3BP MYOM1 MRPS22 CLASP1 ITGB1 CAPZB ALDH9A1 CRIP3 LRRFIP1 HYCC1 MACF1 SPHKAP POLR2M CAST RALY OXR1 NDUFV3 CLTC BSG HSPB7 PICALM RYR2 ATE1 IDH3B LMO7 TPCN1 PDCD6IP PLEC SCRIB PCBP2 SYNPO PPP2R3A METAP2 ANK2 SPTB KLC1 PABPC4 PRRC2C FERMT2 ITGB4 OBSCN LDB3 DBI FILIP1 SYNRG MAP3K20 CD55 FBLN1 SORBS1 FBLN2 IMMT ANXA6 PNKD PFN2 MRPL43 SEPTIN9 MYBPC3 DNAJB6 YBX3 SORBS2 PALM2AKAP2 SRL ABCF1 PDLIM5 GAB1 NELFB MXRA7 LTBP4 UBAP2L KIF13A EPB41L2 CARS1 MAP4 NDUFA10 NSFL1C SLC25A3 SPTAN1 ACOT9 MPST DOCK9 MSRB3 ABLIM1 TACC2 COMP KRAS RBM39 DGKZ TNS1 SET ATP2A2 PALLD MYL6 FHL1

Column: media-5.txt--Gene
Caption: sequences not altered by the alternative isoform (Komogorov Smirnov p < 2.2e–16) (Figure 4C; **Supplemental Table S5**)
Genes (62): TPM1 PCBP2 SYNPO MPST POLR2M RBM39 LMO7 TACC2 LDB3 ADD3 ANK3 SORBS1 PABPC4 STRN3 PPP2R3A RALY TPCN1 NDUFV3 SRL SPTB LMNA GAB1 SCRIB IMMT ALDH9A1 ARHGEF11 MRPL43 GYG1 MACF1 SYNRG EPB41L2 ATP2A2 PFKFB2 ANK2 PNKD IRF2BP2 VCAN MYBPC3 DPYSL3 MYOM1 NELFB ABLIM1 SLK PLEC SPHKAP COMP FILIP1 FBLN2 CRIP3 BSG NEBL UBAP2L MXRA7 CD55 FERMT2 NHERF2 SPTAN1 CARS1 YBX3 MAP4 OBSCN GNAS
